Gene lists read by software from the paper's tables and supplementary files (Rummagene). Names were converted to human gene symbols, whatever the organism studied; row order is not kept.

Genes (70): ADAMTS16, AMBP, HRG, AHSG, RDH5, ACVR1C, ACSM4, HPX, ANO4, ALAS2, ALOX15, SLCO1A2, MFAP5, NUPR1, PI16, CP, ALB, CD68, EGR1, AHSP, MGST2, MMP24, LECT2, FGF1, APOB, GC, HBB, CD163, SERPINC1, TAT, CPB2, PROC, ITIH3, VTN, HMOX1, ARHGEF39, IGFBP5, MATN4, ABCB11, SERPINA1, NPSR1, OTC, PAEP, OLFM1, HSPB8, TPM2, ITIH2, SERPINA5, MAT1A, DUSP1, COL6A5, PLG, APOH, CPS1, FSTL5, GABBR2, S100A12, ITIH1, FGG, MARCO, TTR, PLAC9, ATP6V0A4, SNCG, FOSL2, C8B, FGB, GRIA2, NR4A1, PRELP
Column: 40104_2022_679_MOESM8_ESM.xlsx-DEGs_of_GOM-Unnamed_1
Caption: obtained from Kallisto (version 0.44.0) served as input values. The R package “DESeq2” (version 1.2**8**)  Additional file 8: Table S7. Differentially expressed genes between two pig breeds

Genes (157): COL3A1, AS3MT, ITGA11, CCDC3, ALDH1A1, PSPH, RPS29, AEBP1, PLG, A2M, RYR2, FBLN1, MMP9, EGR1, POSTN, CHAD, PHGDH, SLIT3, COL1A1, IRF6, TF, CPS1, SLC2A5, KNG1, HK2, PRSS35, MTTP, SPTBN2, PAPLN, HPX, CCN4, MFAP4, AMOTL2, LEPR, CPXM2, CFAP69, CCN2, SERPINC1, TMEM220, LOXL2, BHMT, TOP2A, ASPN, PDK1, IDI1, NPSR1, ACE2, RNF17, H2BC11, ITIH2, THNSL2, STEAP1, MYO1D, ITIH1, TEX26, SERPINA5, PLAC9, APOH, PLXDC2, CILP2, F9, THBS4, TAT, AOX1, FGG, CA3, CYP51A1, AKR1C2, ENTPD8, COMP, HRG, PRELP, HMMR, LSS, CTSD, MEDAG, PGAM2, ANPEP, LOXL3, GPX3, KLHL31, DKK3, GC, CMKLR2, GPLD1, LYVE1, VTN, FMOD, SMPDL3A, AHSG, FGB, ANGPTL5, MTARC2, SLC38A4, MKX, COL11A1, COL28A1, COL12A1, SORCS1, TNC, ADIRF, ACAN, ISM1, GEM, TTR, SMPDL3B, FGA, ALDOB, HMCN2, ME1, CRHBP, SLC22A16, LTBP2, SELENOW, LGR5, ACAD11, SHISA2, CP, CLVS1, FHOD3, ITIH3, COL8A1, PROC, FNDC1, SQLE, LGALS13, CTSL, ACSM4, WFS1, MFAP5, HBB, BMP5, SCIN, ATP6V0A4, BMP7, PKP2, LRP1B, DKK2, FIBIN, PENK, CIART, C8A, ITGA2, AMBP, COL8A2, ALB, NEFL, SLCO1A2, ECHDC1, PLCE1, GHITM, TNMD, SLC27A5, BGN, CILP, KCNMA1, FASN
Column: 40104_2022_679_MOESM8_ESM.xlsx-DEGs_of_ULB-Unnamed_1
Caption: obtained from Kallisto (version 0.44.0) served as input values. The R package “DESeq2” (version 1.2**8**)  Additional file 8: Table S7. Differentially expressed genes between two pig breeds

Genes (343): ADSL, ID2, GPC2, EDEM3, KHK, STK24, EPB41L2, TMTC1, PMFBP1, NFE2L3, DNAH17, PALLD, TARS2, ANO3, PUM3, KITLG, WWOX, HBP1, GPS1, VIPR2, ELAC1, CACFD1, MKLN1, ADTRP, MORN1, TPD52L3, SMOC2, NUBP2, PHAF1, PBX2, GDF10, KLF12, TJP1, BNC1, DIS3L, CRISPLD2, TADA2B, SF3A1, RNF144B, DLD, FARP1, CALM3, EFCAB14, USP25, ADH4, SLC19A1, SLC5A12, ANXA4, PHLDA2, CTDP1, ACTN1, PEAR1, ASB13, BNIP3L, TRIM44, ZSWIM3, KSR1, ACCS, OCIAD2, DNTT, SOX6, RBM5, CD81, SLC22A11, ENTHD1, ACTL6A, ACSL1, QTMAN, SSTR2, OMD, MSRB1, NDUFB2, DOCK7, RHOH, AKAP12, RBM45, NANOG, KLF6, DUS1L, UNC5CL, ABLIM3, SSRP1, DOC2B, DEPTOR, TM2D3, MCC, ICE2, ACTB, RASGRF2, VPS26C, DAPK1, MAML3, PPP1R14C, STIM2, TMEM139, SEMA3C, CCDC88A, METTL24, LIPG, MBOAT1, PHLDA1, GAB1, LRRC57, TSPAN18, GPSM3, FILIP1, FAIM, PLXNA1, FNDC1, FBXL7, A4GALT, PTCD2, WARS1, ATXN1, ARFGAP3, ADORA2A, TANC1, SLC30A7, ODR4, ZNF277, EXPH5, TRAK1, ACO1, RND3, TMCC1, HMCN1, ZNF516, MTCL2, TPR, MTF2, VANGL1, H2AC6, BTG1, HSPG2, LYRM1, C1QL4, FKBPL, SYT13, DNMBP, ZFP82, WDR25, GCNT1, PTPN1, CUEDC2, PDLIM5, AMIGO3, HHAT, UTP15, KDM7A, GID8, ATRNL1, DFFA, BACH1, SFRP2, IRAG1, BCAT2, DOCK4, KIFC2, ABCA5, STAG3, INHBB, ZNF793, BRCA1, C4orf51, EMILIN3, TLCD5, MAP1LC3A, GJB5, SI, ADAMTS16, COLEC12, LDB2, RFLNB, CCDC93, EMX2, FZD8, AIFM3, TRAIP, ETS1, AGPAT1, SPAG1, LRRC49, UNC13B, CA9, MYBL1, ZSWIM2, ENPP2, AVL9, ALDH1A2, FAM177B, GCM1, HARS2, RRP1, VDAC3, RUBCNL, CD40, CHMP7, SLC28A2, PANK2, EXTL2, HHIP, GATAD1, B3GALNT1, TH, VPS54, PHETA1, TEX264, PRKD1, SYNGR1, TMEM125, ACOT6, GALNT10, KDM1B, ZNF691, ELK3, CTBP2, GALNT2, NEDD4L, AAK1, CEP72, TXNRD2, TUBA8, NME2, DAAM2, PROK1, COL6A3, CLIC5, FNIP2, TMEM14A, ADCK5, AGER, MAP3K6, HAND1, PSD3, SMC3, B3GNT6, SMAP1, ABCA1, ZMYND8, TBC1D7, RPAIN, MLLT10, CLASP1, GGPS1, TRIB2, ITGA8, CCDC81, BCL2L12, TMEM242, TMEM196, MCM2, XYLT1, IRF3, IRAK3, OPN5, ATF6B, HTR7, ELP6, LEPROTL1, AUH, CASP10, DPEP1, B4GALT5, RNASEH2B, TSSK2, PCDHGB5, ABT1, HARS1, LMF1, MRO, QPCT, UGCG, NDUFS2, TMEM150C, HOXD13, CCL14, ARSJ, MESP1, RPS6KL1, RNF217, PRR14L, PIK3CA, SRP14, FOXL1, USP24, SELENBP1, HHEX, EIF3M, SMOC1, BCAS4, SLC36A4, THBS2, NXT1, VWF, EIF2B2, ZMYND11, AMD1, MTPN, HOXB9, RNF182, JAM3, ABHD14A, OSCP1, TAF7, ZC3H12D, PDGFRA, NOXO1, ANKRA2, INTS6, TM2D2, HPGD, CYP2S1, TPST2, CCN6, CYB561D2, LZTR1, CAMSAP2, ARHGAP10, RPRD2, LTBP1, BAG3, RBPJL, RARRES1, TP53INP2, LRRC8C, NR3C1, P2RX3, GNB5, CELSR1, VAV3, C4orf17, HAPLN3, PEX14, DHRS13, CD82, PIF1, BLTP1, GPR171, NOP14, LRRC32, MCMBP, TNFSF18, TEKT3
Column: 40104_2022_679_MOESM7_ESM.xlsx-GOM-Unnamed_1
Caption: between wild boar and Bama pig. After combining PEI rewiring events, a set of **7**  Additional file 7: Table S6. Genes with covariation between expression and RPS

Genes (275): BARX2, CPM, FNBP1L, ALDH1B1, SLC25A48, SLC7A10, PSD2, HGF, VIPR1, P2RX3, SULT1C2, FAM78A, RESF1, B3GNT7, GPR88, CORO6, THAP6, OGFR, SNAPC1, GBGT1, ADRA1B, MGLL, LRRN3, ASB6, RASSF8, LRRC43, ZNF106, RANBP3, TOP6BL, WDHD1, TXNRD2, DPH5, SLC51A, CHML, VAPA, NFS1, NCOA7, SH3RF1, TBC1D9, CCNG2, TSC22D1, EIF4E, MBNL2, POLR1E, WDR87, NIPAL2, ZNF407, TRMU, ROCK1, CXCL8, HNRNPDL, UBE2W, GPX2, LIMS2, ACOD1, TMEM50B, CBX3, TMED5, PIGB, PLAT, NCK1, STOM, IQCF1, THSD4, TMTC1, OTUD3, SCPEP1, CIAO2A, MFSD1, LYRM7, FOXN2, VMO1, SORBS1, H2BC11, B3GNT5, SPAG1, HMGXB3, PTPRK, SS18L2, BMP5, EDNRB, MAP4K5, SPTBN2, ZMYND10, SLC3A1, DCAF16, MOGAT2, UBAP2, ANAPC7, PLA2G4F, TFDP2, UBA6, IER5L, SMIM15, GNAI1, RIF1, SOX8, KCNK13, EXOSC5, MYOCD, VWA3B, HYCC2, KIF3C, CDC14A, METTL5, CCDC18, DKK4, SLAIN2, HSF2, TMEM212, MRPS31, THBS2, NMBR, SNAPC3, GFOD1, MARS2, RWDD4, ZCWPW1, ECM1, ADRB2, AGPAT1, SPRY2, KIFBP, TIMM21, CEMIP2, TMEM255B, OSBPL3, TP53I3, ASCC1, INO80C, RAB27A, ANKRD6, SERP2, MDFIC, LIN52, ACADS, POLI, SLC6A6, FIBIN, CLCA4, IL6R, IRX5, RASSF5, MCM2, IGSF11, SPNS3, COMT, ALB, SLC12A2, NUP50, MSMO1, SAMD8, ZNF217, ABI1, ATAD1, GADD45G, KIF21A, RCHY1, BOLL, LNPEP, CYP1B1, USP53, PIGN, GPM6A, UCK1, PTPRA, JAKMIP1, CDC16, PYROXD2, NDUFAF6, ACOX3, CRIM1, CDC42SE2, KLF13, VEGFC, LMNTD1, SERINC1, CSTPP1, FAM227B, POLR3H, NCK2, GATA6, TRPV1, NDC80, SLC30A5, ACAN, ACBD6, C16orf90, GIMAP8, THAP11, ZSWIM7, SLC35B2, ZBTB37, PSMC1, ENOPH1, WDR4, TLK1, ATP23, TEAD1, AKT3, KAT6B, CSPP1, WDR17, HOXA11, BBS12, GSTK1, SSRP1, CPA4, INPP5J, EMC7, ALDH4A1, ELMO2, KIF13A, SMAD7, H2AC20, RER1, PRDM1, CISD2, SARDH, HAPLN3, SEPTIN3, UTP15, GPR183, IPO13, SERPINB7, METAP1, SHISA5, PDLIM5, SSR3, ARHGAP28, RELCH, MRPS5, MRPS24, MAML3, TMC3, CXCR4, TRMT44, SH3PXD2B, COX6A2, PDZRN3, SPATA2, SKIC8, GNA12, RMDN2, H2AC11, CEP70, PICK1, ARPC1B, SPRTN, F5, BRD7, IQGAP3, ZCCHC8, NUMB, IL21R, GXYLT1, RCC1, LACTB, GPR33, ABI3BP, FNDC1, RGS22, FGF9, NIPA1, GARIN4, BTBD7, ASPN, METTL4, TRPC7, FBXO15, SORCS2, TTC24, HINT1, SMURF1, PELI1
Column: 40104_2022_679_MOESM7_ESM.xlsx-ULB-Unnamed_1
Caption: between wild boar and Bama pig. After combining PEI rewiring events, a set of **7**  Additional file 7: Table S6. Genes with covariation between expression and RPS

Paper: PMC8917667
